Source: Rummagene, which extracts columns of genes from supplementary tables. Genes are given as human symbols even where the study used another organism, and not in the table's order.

Genes (5): TP53 AKT1 PTGS2 CASP3 TNF
Column: AME2-8-1277.nxml-TABLE_2-Name; AME2-8-1277.nxml-TABLE_3-Core_target; AME2-8-1277-s001.docx-1-Unnamed_0; AME2-8-1277-s001.docx-2-Genes

Paper: PMC12431576
